Source: Rummagene, which extracts columns of genes from supplementary tables. Genes are given as human symbols even where the study used another organism, and not in the table's order.

Genes (1011): APBA1 FBXL20 CAP1 FAM107B CELF2 SEMA7A UTP4 DLGAP2 CACNA2D3 ARSF MANBA TCERG1 NMBR RBMS2 PLGRKT NUP98 NPNT LDHB ANKLE2 GABRR3 TAF6 MIGA1 GHR CDH13 OCA2 ERMP1 ACSM1 FGF7 FMC1-LUC7L2 TMC1 PKIA SCAF11 INTS3 ATL3 LIMA1 SLC23A2 PRR5-ARHGAP8 EBF1 PRKCA GADL1 HPN TSGA10 R3HDM2 GFM2 F8 PPP1CC SEZ6 IL1RAPL2 PTPRU IQCJ PDLIM5 TMCC1 PPFIBP2 SNCAIP FAT3 CNTNAP2 EFCAB6 GOLGB1 NAALADL2 UGGT1 LRBA XKR6 ATP2B4 GPC6 CLDN1 SLC39A11 WDR49 CCSER1 PDGFC DLGAP1 THADA NIPA1 SLC35F1 PCDH15 ERC2 FANCA HYDIN ADAMTS9 SMAD2 STXBP4 TG RAPH1 TYR ADAMTSL3 CCDC110 EXT1 GCH1 ATP6V1E1 RGSL1 ATXN2 INSR KIAA1217 AXIN1 GALNT7 SPINK14 DRC11 KCNQ5 AP1M1 SLC44A5 UGT1A8 FCAR MIER1 GABRR1 LPP SWAP70 LVRN MAGI2 SUSD6 APBA2 ERBB4 EYA4 MBD5 FARS2 UBAC2 NOL9 ISM2 SPTLC2 GPR161 MDGA2 S100A2 TNFRSF8 VSIG10 TTC39C FBN3 EEPD1 PHKA1 VSTM4 GRAMD2B AOAH CFH PTPRK PLXNC1 PLPP4 LITAF TADA2A EDIL3 CNTN1 COL24A1 KIF16B FREM3 RAP1GAP2 ATL2 SH3PXD2A MBOAT1 ATRX MFAP3 PHACTR1 PTPN9 ADAMTS2 PXN ELMO1 PRKG1 PCNX2 MUC12 MACROD2 SNAP25 CDC42BPB TMEM117 GRIN2A IKBKG GRB2 CASZ1 PRDM16 MARCHF11 PPP1R14C NIPBL ZRANB3 MMUT PCNX4 MTHFD1L METTL15 CCKAR RASA3 NTM TOP3A FNBP1 CD36 ENTREP1 GABRG3 DMRT1 PCP4 VPS16 STK32B SGPP1 DDR2 FBN2 TANC2 AMBN ADRA1D GPD1L RBPMS2 CPED1 GALNT18 AGBL2 DPP10 GRM7 DNM1L VEPH1 MPZL1 UBE2W PLA2G4C THSD7B ATRNL1 AKAP10 TRAK1 NCK2 YPEL2 ENKUR TAFA4 EML4 JARID2 EPB41L4A FSTL4 TYW1 HMBOX1 NDUFAF2 KCNQ3 FREM1 KIF1C ZNF106 DENND5A MACF1 KCNB2 TAS1R1 CNTN5 ARHGEF33 ATF2 SYT2 ANO2 SH3TC1 COL23A1 TTLL11 FPGT-TNNI3K STYXL1 UBASH3B RYR2 RTEL1 FCF1 HINFP SLC17A7 KCNIP4 ARHGAP15 GABRA2 DENND4A CHODL PREP B3GALT1 ARK2C SENP5 ELOVL6 ZBTB7C ZNF804B CTNNA3 CNTN4 RTL4 NDST3 TMEM132D SOCS7 LAPTM4B AKR1A1 LDAH VPS45 SPTB EPS15L1 FARP2 CERT1 GRHL2 IGF1 LOC122539214 CCDC102B RPS6KA5 GPC5 COL26A1 HEXA XRCC4 SETX PLCB1 CLNK MIPOL1 INF2 ANKMY1 C2CD2 MYOM3 SLC16A9 KIRREL3 APPBP2 DCAF12 METTL16 TBC1D5 GPM6B MGAT4D PDZRN4 ATP8A2 HMCES LHFPL3 AGMO IPCEF1 EMX1 LDB2 DSCAM CUX1 CMYA5 WIF1 ISY1-RAB43 RBMS3 LRRC4C GALNT17 PINX1 SLC9A8 TAFA1 RNF157 ATRN CADM1 PPP2R2B BORCS5 CFAP96 CIROZ GRID1 SLC35F3 DHRSX ATXN10 ZFAND2A APBB2 CHL1 PLCXD1 DNAH5 SGCD PGM1 SDK1 BICDL1 MS4A4E TENT4A AHCTF1 ARL2BP SCHIP1 MRC1 UGT1A10 DIP2B LRRTM3 FOXO3 CDH17 FAAH2 ANK3 NR6A1 PIK3IP1 EIF4G3 RUNX2 SYT6 RELN CR1 UBAP2 FOXN3 ARHGEF28 DACH1 ASRGL1 ZNF486 TMC5 XRCC2 ATXN1 TNNI3K DOK6 HYLS1 WDR1 GALNT11 TAF4B ADCY8 RNF213 ANKRD13D EVI5 DAPK1 AVEN RHOH NCOA7 IL40 CACNA2D2 CDKAL1 RPS6KA2 UNC5B CDIN1 PLCB4 CTNND2 NDUFS6 PDE6C CHD4 FBXL17 RASGRF2 ITPR3 HEG1 XPNPEP2 SRP68 CELF4 TRAF5 NOSTRIN GNGT1 SUFU ABCC4 OAZ2 CNTNAP5 GRIK2 GLRA2 NMNAT3 CREB5 MTRFR AGPS KDM4C ZFP1 VTA1 ZNF124 FANK1 USH2A CUL1 KCNJ6 RHBDL2 PLXNA2 LDLRAD3 PACRG EVPLL RASGRF1 TEPSIN PPP4R4 FHIP1A GRIP1 TYW1B FAIM SUCLG2 GABRB3 ABLIM2 JMJD1C CERKL CACNB2 ZNF565 MOXD1 GABBR2 SLC6A4 EXOC6B CPNE4 GSG1L CAMTA1 PID1 NEGR1 KRT77 SUGCT CACNA1I NRCAM SLC1A3 UNC79 TENT2 ARID2 C4BPA COL27A1 CLEC1A SLCO6A1 CSNK1G1 CFAP77 PDIA5 MCF2L LIG1 C2orf80 TASP1 DOCK3 LRRC7 ZNF880 POC5 RNF24 RABGAP1L EXOC2 CA1 ERBB3 C14orf39 EIF3H CRTAC1 RNF150 JPT1 OSMR TPO SH3GL2 CYP7B1 WDR13 INVS FBXO38 CALD1 CCDC28A MTCL2 REDIC1 RAI2 AKAP13 PARD3B CERS6 SRRM1 SZT2 ATCAY PITPNM2 SGCZ NLGN4Y MOBP KCMF1 CCDC92 TRPV4 TSPEAR EPB41 SMARCA4 LRRC69 RASSF3 LRRC31 LUZP2 MRPL14 MGAM PREPL TXLNB UGT1A9 FRMD3 DISP1 MICOS10 PDE4D ZNF385B NEDD9 ARHGAP8 CRK ADARB2 VANGL2 VPS13A ACSF3 RIGI GPHN CEP89 KATNA1 EDARADD KCNV1 DNAH12 COL6A5 TMEM132B WASHC2C DLG2 RAD51B SEMA4D ZNRF1 CHST8 ETS1 EEFSEC FRRS1 PLPP7 TMX1 COL5A1 SH3KBP1 ALG9 RAB23 ATP11A SORD OCLN SNX29 CHM PPP3CC BCKDHB GRXCR1 ALPL NKAIN2 SLC28A1 SBNO2 PAAF1 CAPZA1 AGBL4 LRATD1 ZFAND4 CUX2 RNASEH2B HPSE2 HCN1 USP34 OLFM3 RHD TMEM242 CYP11B1 CACNA1B TPX2 CEP152 PMFBP1 TULP4 TOX2 MAP4K3 RABGAP1 GRM4 FHIT RNF141 KMT2C AK5 COG5 NAV1 BEND4 FUT9 MREG CHCHD3 NLRP12 ADGRL3 ZNF804A KCNH5 MLIP NLGN4X MTMR7 ZNF7 YTHDF2 ZNF254 SGF29 SIMC1 VPS13B SYNJ2BP TBC1D22A ENO2 PCDH11X ARHGEF7 DNAJC15 LTN1 BNIP2 IPO9 SLIT3 THRAP3 NUBPL RGS22 KALRN NRXN3 SLC22A24 RCOR1 BMP4 BNC2 ATP1A3 TMEM167A UST RSL1D1 IMMP2L MALRD1 HIPK3 IFT70A CPNE7 CORIN BTBD16 MAN1A1 IP6K1 DSTYK PHYHIPL NTAQ1 NALF1 MAML3 RAMP1 ROBO1 RGS10 GGTA1 SRP54 LEMD1 LIN28B CERS3 INSIG2 TCF4 EFR3B SVEP1 CTTNBP2 NAALAD2 TTC7B RYR3 NACC2 TRIM67 DLC1 ORC2 COL25A1 NAV2 ARHGAP31 LRMDA PUS7 CRIP1 GLI3 GRIK1 TMEM127 RALYL STON1-GTF2A1L NINL NIBAN1 EML6 KPNA3 BAIAP2L1 TINAG DOCK1 SREBF1 POU6F2 XYLB IQCM SEZ6L2 ME1 CSMD1 KCNMA1 AFF3 DYNC1LI2 DOC2B PDLIM7 OGDH EYS VSNL1 EBF2 CREBBP KLHL24 MTMR6 NTN4 WDR70 TUSC3 EZH2 CCNF CDH12 STK33 IKZF3 SGMS2 HTR3B DTD1 CLYBL C1QTNF3 POLR3B EML5 NXN RPRD1A NOMO1 GULP1 MSR1 COL4A4 ANKRD36 C8orf44-SGK3 KNTC1 KLK7 SPAG16 DPYD APOO SYN2 C4orf51 ACSM2B TIAM2 CNR2 EVI5L LRRC8D TSHZ3 PIK3C2G MPC2 MCEE DAPK2 FLVCR2 PTCHD4 CLVS1 CDK12 MCTP2 CEP112 FAF1 MAMLD1 FRK BCO1 CSNK1G2 SNX5 ZFAND3 COL20A1 BCAS3 SLX4IP LRP1B KNL1 TRA2B MCUB PTPRF NELL1 POLR3A ITGA1 SMYD3 DCDC1 TBL1Y NAV3 OTOGL TLK2 C5AR2 HCN2 SNTG1 PCM1 CSMD3 PRDM5 SYT1 GRIN2B TRABD2B LONP1 GNG2 PIEZO2 ARPC5L CAMK1D LRRC63 DIAPH2 CATSPERD SPIDR NUMB EIF3E PDE11A DOT1L PRMT3 IGF2R NOL4L OSTC COMMD10 PKHD1 DCDC2C MAML2 NDUFS4 KLF8 FANCD2 PCLO GNAQ WDHD1 P3H2 FRMPD4 GRID2 MTO1 SORCS3 LGR5 PRR5L SGK3 SMCO2 ABCC3 ARIH2 FUT8 RNASEH2A NTRK3 CNOT2 POLQ TMEM150C HS3ST5 GPALPP1 MTFR1 ANO10 FAM13A WWOX ADPGK KRT28 CCDC7 APP SCN8A HHLA2 CECR2 CHST1 ITPRID1 AMOTL1 GRK5 TAOK1 PAPOLA COL22A1 RGS6 PTPRD AR EXD1 CEP104 PTPRQ ST8SIA2 LAMA2 PLAGL1 ARRDC5 PKD1L3 SOS2 PHACTR3 SUPT3H PTPRR SYNJ2BP-COX16 RAP2A NSMCE2 SPPL2A STPG2 FKBP5 PPP1R3A BMPER NRG2 IFT43 UBE2T IL1RAPL1 SLC38A12 PDE4DIP MSI1 HECTD2 CD96 SLC39A10 IFIT1 TRPS1 IQCJ-SCHIP1 TTC39B PTPRG ADAMTS16 HAGH CACNA2D1 PLCB2 STK31 PRPF39 DNAH11 BTRC PLEKHB2 HEATR5A KDM1A ADGRF1 ICA1L SCMH1 PALM2AKAP2 DPY19L4 FAM227B TRPM2 MITF PJA2 SLC3A1 ID4 CPA6 PCCA MTHFD1 GABRB1 KIRREL1 TPTEP2-CSNK1E FMNL2 MYH10 IMPA1 SPOCK3 PLEKHA5 DTHD1 ODAD2 ISY1 CCDC3 SASH1 GAB3 RASGRP3 CA13 PASK YAP1 NHS BRCC3 ATP1B4 BCAT1 DBF4 TENM3 PLA2G4A KIF5A NSUN6 PARP4 FOXP1 ATP9A FLNB CCNE1 PCNT RNF38 SLCO3A1 BANK1 CCDC148 COL11A1 JADE3 MYO1H MRPS35 XKR4 TSPAN8 CERS4 SV2C CELF1 RIMS1 NEDD4 DCAF10 PCMTD1 BRD7 NBAS NRG3 VPS54 SLC35D2 PIP4K2A TOR1AIP2 ARL1 ITGA4 BCAS4 IGLON5 ABCA12 XPR1 CREB3L4 STAU2 CTNNBL1 NRXN1 CES1 CFAP299 TEX11 SLC8A1 CMKLR2 ADGRG2 VASH2 YES1 DMD NBEA MCC SAMD12 PLD5 TRERF1 OR11A1 SLC8B1 TRIM44 PSD3 ZNF571 CDYL2 RB1CC1 NOS2 ZCWPW2 STON1 GAS2L3 DDTL ULK4 PLPBP MAPK9 SLC38A2 TMTC1 ATP6V0E1 PPP1R13B KIAA0825 ARHGEF37 RUFY1 ARHGAP24 MAST4 AJAP1 MAP3K13
Column: 41431_2025_1817_MOESM3_ESM.xlsx-Supplementary_table_6-Gene_stable_ID; 41431_2025_1817_MOESM3_ESM.xlsx-Supplementary_table_6-Protein_stable_ID

Genes (1011): DCAF12 RIMS1 EVPLL NSUN6 GLRA2 DOCK1 AMBN TRABD2B VSNL1 GRM4 ADAMTS2 LRMDA TG SZT2 CRIP1 FCF1 GRIP1 MAP3K13 BNC2 ZBTB7C CACNA1B RHOH RBPMS2 ID4 PLA2G4A GHR LRRC7 SPIDR IL1RAPL2 PCM1 CSMD3 DNAH5 VANGL2 WIF1 LIN28B GPC6 CCDC148 MYOM3 ERC2 ABCC4 SPTB CPED1 GALNT11 TENM3 FARS2 EEPD1 SLC38A12 MANBA STK32B SPAG16 MAN1A1 ANO2 ANKRD13D DPY19L4 TTC39B TCERG1 UNC79 MIGA1 ZNF565 RAI2 DAPK1 SVEP1 OTOGL TANC2 CA1 THRAP3 REDIC1 MICOS10 AP1M1 NLGN4X VASH2 LDAH GABRR1 KMT2C PCNX2 CDH17 WDR13 SCMH1 TRIM44 C14orf39 SLC35F1 CNTNAP5 MCEE XRCC2 INSIG2 IFT70A CCNF PTPRF SLC35D2 SLC17A7 COL24A1 RGS10 GABRG3 PIK3C2G NOL9 IQCM RPRD1A ZFAND2A ATP2B4 PACRG CDH13 TTC7B COMMD10 RPS6KA2 RALYL MMUT FREM3 ARID2 KNL1 CFAP299 LTN1 TYW1 FHIT ERMP1 RHD SMYD3 GRID1 AHCTF1 YAP1 TOP3A GALNT17 CELF2 ZNF880 TASP1 MTO1 SNCAIP MAPK9 COL22A1 CDC42BPB EYS SDK1 KCNH5 AK5 DBF4 PTPRQ PPP2R2B DLG2 C5AR2 DNAJC15 ISM2 GPHN PHACTR1 SRP68 ZNF486 CSNK1G2 HTR3B PLAGL1 BCO1 TOX2 BTRC DOK6 HECTD2 GABRR3 PCNX4 MREG KDM4C PPP1R13B ELOVL6 SLC16A9 MTMR6 NSMCE2 SPINK14 FARP2 OSTC B3GALT1 KLK7 ARHGAP24 GRID2 RGS6 VPS45 CELF1 BMPER UBAP2 SYNJ2BP-COX16 SRRM1 EPS15L1 CNTNAP2 HIPK3 SORCS3 MSI1 TPX2 TNNI3K ISY1 CR1 SH3TC1 ITPR3 EYA4 BCAT1 CCKAR UNC5B APOO FAM13A LPP NTAQ1 NBAS RTL4 RUNX2 SLC35F3 ARPC5L PKD1L3 TSGA10 CATSPERD ME1 GGTA1 AGPS RBMS3 TMEM117 ZFAND3 PMFBP1 ADGRG2 NUMB RABGAP1 AVEN MTMR7 CYP11B1 MAST4 CDH12 CSMD1 ENO2 RAMP1 OSMR FLNB BRCC3 WASHC2C IQCJ KCNIP4 GULP1 COL25A1 CREBBP CMKLR2 CCDC3 MIER1 PRR5-ARHGAP8 ARL1 BEND4 AKAP10 CTNND2 NOSTRIN PUS7 TMEM167A FANCA DMRT1 CHL1 CCNE1 CYP7B1 TMC1 RAB23 CFH SH3PXD2A NOL4L PRPF39 RB1CC1 MDGA2 CCDC110 EML4 ZFP1 ADAMTS16 TAF6 SOS2 UBE2W PKIA NELL1 DRC11 PRDM16 GRB2 CACNB2 SENP5 PLEKHA5 NDUFS6 EDIL3 SLC23A2 CAPZA1 ZRANB3 NMNAT3 UTP4 LDLRAD3 ATP11A CRK ARHGAP31 RABGAP1L SGCZ ELMO1 DSTYK TRPV4 KCNJ6 YPEL2 GRHL2 KCNQ3 IPCEF1 EFCAB6 ATL2 TRAK1 KATNA1 CERS6 NTRK3 DENND4A CUX2 SLIT3 KNTC1 NHS LRRC31 PDIA5 SNAP25 CELF4 TMCC1 BANK1 TBL1Y RASA3 CNOT2 GABRB3 STON1 TMEM132D FRMPD4 ATXN1 ANO10 AGBL2 CUL1 CFAP77 ATL3 PPP4R4 RNF38 TRAF5 TULP4 BICDL1 CORIN XYLB CNR2 CTTNBP2 PLCB2 IL1RAPL1 VEPH1 RAPH1 CEP152 TMEM150C HEXA KDM1A DOC2B IQCJ-SCHIP1 SOCS7 ARHGAP15 GRIK2 YES1 SIMC1 TSPEAR CCDC28A STAU2 MALRD1 GRIN2B HCN2 ACSF3 DHRSX SGPP1 VPS54 LRRC69 CHST1 EVI5 RASGRF1 SLC6A4 NR6A1 TOR1AIP2 VPS13B DISP1 FPGT-TNNI3K HMCES GSG1L CPNE7 IPO9 PCP4 MAML3 GCH1 GOLGB1 COL23A1 BNIP2 MS4A4E ATP6V1E1 CDK12 ST8SIA2 PPP1CC FBN3 ADAMTSL3 FCAR ATP6V0E1 MYH10 SEMA7A STPG2 NAALADL2 OGDH R3HDM2 ADGRL3 FREM1 PTPRR ARRDC5 PLCB4 ISY1-RAB43 DLGAP1 DTD1 DPYD KCNB2 PDE6C NDST3 ICA1L CNTN1 SPPL2A NCOA7 NPNT CAMTA1 AJAP1 SCN8A CMYA5 ARHGAP8 SGK3 JPT1 PCLO MRC1 PLPBP CLVS1 NTM SYT2 NAV3 EFR3B TTLL11 INVS SCHIP1 ENTREP1 PPP1R3A ULK4 SYNJ2BP LAMA2 COL11A1 PCCA ADCY8 GFM2 PARD3B CEP112 PINX1 KLHL24 NIPA1 LHFPL3 RCOR1 FOXP1 DMD ZNF385B DCDC1 THADA KLF8 SGMS2 ZNF571 RSL1D1 MSR1 FANCD2 TMEM132B LRRC4C MGAM IL40 MIPOL1 ZFAND4 TRA2B SUFU EMX1 DCAF10 EIF3E ABLIM2 CLEC1A ATP8A2 FHIP1A EBF1 INTS3 TAS1R1 ARL2BP GAB3 ERBB4 OLFM3 NIBAN1 ZNF7 DLC1 ENKUR ALPL NRXN3 RGSL1 FBN2 DNAH12 OCLN TSPAN8 ARHGEF37 COL6A5 WWOX GPM6B AOAH AGBL4 GALNT7 CNTN4 SLC1A3 ITGA1 XRCC4 SUSD6 TEPSIN IMPA1 KCNQ5 PDE4D COL20A1 CEP89 LONP1 NKAIN2 MARCHF11 TRERF1 PGM1 PCMTD1 WDR49 PHKA1 ETS1 BAIAP2L1 GADL1 MITF SRP54 IGLON5 KCNMA1 LRP1B USP34 EXOC6B EXOC2 DLGAP2 EZH2 PDLIM5 PLEKHB2 C2CD2 ADARB2 ABCC3 ANKRD36 PRR5L PTCHD4 CERT1 LVRN ANKLE2 YTHDF2 AKR1A1 AGMO IMMP2L TRPS1 PXN MTFR1 CASZ1 FAAH2 RASSF3 ZNF254 KRT77 OAZ2 AXIN1 CEP104 CALD1 TMC5 RASGRP3 MAML2 S100A2 SLCO3A1 MACF1 TMTC1 GPC5 METTL16 NMBR SYT6 GPALPP1 PPP1R14C PRKG1 TCF4 PDGFC STK33 TMEM127 HYDIN TRPM2 EXT1 APBA1 SPOCK3 SMARCA4 RNF141 COL27A1 NDUFAF2 CPA6 LITAF IKZF3 SMAD2 CSNK1G1 EML5 ASRGL1 KCNV1 SLC22A24 FKBP5 FRRS1 TBC1D5 CHST8 RAP2A IFT43 PLPP7 DIAPH2 INF2 MFAP3 LIG1 CACNA1I NTN4 SH3KBP1 GAS2L3 FUT8 SEMA4D C1QTNF3 USH2A ERBB3 RUFY1 UBASH3B MRPS35 TEX11 AFF3 ITPRID1 SLC38A2 JARID2 TINAG TYW1B PTPRU WDR70 MAMLD1 P3H2 ARSF WDR1 MUC12 PRMT3 ACSM2B HYLS1 PRKCA NCK2 POLR3B TPO PSD3 TUSC3 GRXCR1 CCDC102B SEZ6L2 UGT1A9 NLRP12 EPB41 CFAP96 PCNT FAM107B CLYBL GRIK1 FSTL4 ATCAY XKR4 HMBOX1 AR LEMD1 PITPNM2 GNAQ LRRC8D PARP4 CREB5 CAMK1D PKHD1 NAALAD2 CCDC7 NAV2 OCA2 BCAS3 RAP1GAP2 CECR2 FLVCR2 LRBA PREP MLIP IGF1 MBD5 BTBD16 SMCO2 LRRTM3 SNX29 NUBPL FBXO38 TRIM67 APBB2 EXD1 GRAMD2B MTHFD1L FRK MAGI2 EVI5L C4BPA PTPN9 DDTL HCN1 MCC ARHGEF33 MOXD1 DSCAM PDE11A POLQ GALNT18 C4orf51 DDR2 ADAMTS9 KIAA0825 PCDH15 PDZRN4 LAPTM4B TAF4B SLC44A5 C8orf44-SGK3 PLPP4 GABRB1 DOCK3 ATRX GABRA2 TADA2A ATP1B4 CERKL LDB2 ZCWPW2 GNG2 ATP1A3 JADE3 CCSER1 UBE2T STON1-GTF2A1L MCF2L CACNA2D3 TAOK1 LGR5 PJA2 APP SEZ6 DNAH11 PPP3CC MACROD2 NRG2 RGS22 APBA2 INSR RASGRF2 HS3ST5 SNX5 VSIG10 KALRN SPTLC2 JMJD1C GPD1L AMOTL1 PLXNC1 PAAF1 PTPRG STXBP4 CRTAC1 SLC39A11 HHLA2 POC5 MTHFD1 NOMO1 PDE4DIP CACNA2D2 MCTP2 CLDN1 TXLNB OR11A1 NALF1 HINFP TPTEP2-CSNK1E IKBKG IFIT1 FAIM PHACTR3 FNBP1 ALG9 FBXL17 PLCXD1 BORCS5 RNF150 LUZP2 ARHGEF28 BCKDHB RELN HEG1 MGAT4D MYO1H ARHGEF7 MBOAT1 ATF2 CTNNBL1 ZNRF1 FOXO3 PHYHIPL TBC1D22A BMP4 KIF5A SETX GRM7 RBMS2 TNFRSF8 FMC1-LUC7L2 NUP98 DACH1 SLC8A1 HPN NOS2 ATRNL1 COL5A1 SUGCT ADGRF1 SV2C RAD51B CHD4 ADPGK PDLIM7 ZNF106 WDHD1 HAGH DPP10 EEFSEC ORC2 TLK2 SH3GL2 RIGI PPFIBP2 RYR2 NINL ITGA4 GNGT1 PIEZO2 PLD5 DIP2B SLCO6A1 CNTN5 FOXN3 TENT2 UBAC2 FAT3 RYR3 UGT1A10 MCUB EPB41L4A TAFA4 PAPOLA EIF3H SLC3A1 SORD SREBF1 SCAF11 DAPK2 GRIN2A PRDM5 CHODL CUX1 ODAD2 NDUFS4 CDKAL1 GPR161 KRT28 BRD7 EML6 DTHD1 METTL15 ROBO1 COL26A1 PREPL SYT1 EDARADD KIAA1217 ABCA12 TENT4A CAP1 DCDC2C PASK GALNT13 FRMD3 DOT1L FAF1 MAP4K3 ATRN TTC39C STK31 TMX1 CIROZ CERS3 TAFA1 ARK2C CHM FBXL20 BCAS4 LDHB HPSE2 MTCL2 NEGR1 KCMF1 ATXN10 CD96 TYR UST RNF213 NEDD9 UGT1A8 CERS4 SLC39A10 VTA1 EBF2 MRPL14 RPS6KA5 PLCB1 CDIN1 RNF157 PIP4K2A PID1 MPC2 F8 LRATD1 POLR3A ATXN2 DYNC1LI2 PIK3IP1 VPS16 ANK3 NBEA SYN2 GLI3 CADM1 TMEM242 SGF29 CD36 ATP9A PLXNA2 NEDD4 NACC2 SLC8B1 CPNE4 ZNF804A MPZL1 RNASEH2A RTEL1 SUPT3H AKAP13 COL4A4 KIF16B SBNO2 SNTG1 FMNL2 EIF4G3 KIRREL3 POU6F2 C2orf80 CLNK SWAP70 ARIH2 XPNPEP2 RNF24 PTPRK NLGN4Y CTNNA3 VSTM4 NRCAM ANKMY1 CACNA2D1 LRRC63 XKR6 NRXN1 FUT9 RHBDL2 DENND5A XPR1 CA13 GRK5 NXN CCDC92 NIPBL NAV1 GABBR2 CDYL2 VPS13A RNASEH2B IGF2R SLC28A1 ADRA1D TSHZ3 UGGT1 IP6K1 ZNF804B THSD7B NRG3 ZNF124 APPBP2 SLC9A8 LIMA1 SUCLG2 SLX4IP CHCHD3 CES1 CREB3L4 COG5 FANK1 KIRREL1 HEATR5A PTPRD PALM2AKAP2 TIAM2 SASH1 ACSM1 SAMD12 PLGRKT KPNA3 FAM227B PLA2G4C DNM1L SGCD STYXL1 PCDH11X FGF7 MTRFR KIF1C MOBP
Column: 41431_2025_1817_MOESM3_ESM.xlsx-Supplementary_table_6-approved_gene_symbol

Genes (121): MAST1 ZIC1 GATA5 ASS1 PTCH1 ASCL1 NFIX KCNMA1 DCHS1 IRF6 GATA2 APC2 GRHL2 NFIB CTNNA2 WNT5A TFAP2A ATP2B3 CHRDL1 NEUROD1 SMARCA2 LINGO1 NEUROD2 RORA ADAMTS2 NR2F2 ACTA1 SPEG AUTS2 NKX2-5 DOCK3 PURA GABRB3 ATP2B2 CASR COL2A1 MAFB DLG3 KCNC3 KCNH2 IHH MYO5B L1CAM IQSEC2 RBM20 KCNN3 WNT3 AQP5 LTBP4 KCNJ2 CACNA1D DST SIX6 EN1 PAK3 AMMECR1 ASPNAT TRIM2 IGF2 PRICKLE1 SCARF2 CACNA1B SLC40A1 SLC6A1 NOVA2 TBX20 KCNA4 FGF14 CUX2 TBX15 WNT4 PITX1 KCNC1 PAX3 DLL1 CPLX1 CACNA2D2 GNAL FOXC1 RARA CYP26B1 VAX1 HNF1B NBEA FGF5 NR4A2 ESRP1 REEP1 CACNA1C PHACTR1 TUBA4A TBX18 PAX2 ADCY5 BCL11A CLDN10 PRRX1 MSX1 GRIN1 COL4A2 TENM4 BNC1 ECEL1 NTN1 KCNA1 COL12A1 CLCF1 DLX3 EMX2 CACNA1A TRIM71 NR2F1 ZIC2 KIF5A NTNG2 ZFHX3 RAI1 PITX2 SYT14 PRKCG GATA4
Column: 41431_2025_1817_MOESM3_ESM.xlsx-Supplementary_table_9-Gene

Paper: PMC12229492 (part 2 of 2)
